Paper: PMC8108446
Source: Rummagene, which extracts columns of genes from supplementary tables. Genes are given as human symbols even where the study used another organism, and not in the table's order.

Column: 13023_2021_1825_MOESM1_ESM.xls-Sheet1-Gene_Name_s
Caption: Overall, 24.7% (**1**)  Additional file 1: Table of inquiries and matches per web page
Genes (63): RNF13 HNRNPK GNAO1 LRRC7 SLC35A2 ADNP SLC39A8 COPB2 ZC4H2 KMT2B MTSS2 FBXO11 ANKRD44 THG1L PAPSS1 SUN1 GRIN2A SMARCC2 DDC TOR1AIP1 MECR NRBP1 ETS1 TBX2 MAPK8IP3 NBEA HGSNAT SEC24C EZH1 FBN1 GABRB2 SUPT6H PUM2 MYH8 ASXL2 GNAS ADGRV1 NACC1 GDF11 TBCK FA2H TRIP11 GALNT17 ATP6V1A PDE3A IFIH1 FAM177A1 LMNA CACNA1A SLC12A2 ANK3 MRTFB COL2A1 ARX TAX1BP3 SEPSECS IRF2BPL TRIP12 ADSS1 SPTBN1 SRCAP DNAH11 RPA1
